Source: Rummagene, which extracts columns of genes from supplementary tables. Genes are given as human symbols even where the study used another organism, and not in the table's order.

Genes (13): MT-ND5, MT-ND1, MT-ATP6, MT-CYB, MT-CO1, MT-ND3, MT-ND6, MT-CO3, MT-ATP8, MT-ND2, MT-CO2, MT-ND4L, MT-ND4
Column: zookeys-1192-237_article-116269__-s001.docx-0-Gene

Paper: PMC10905624
